Paper: PMC13690509
Source: Rummagene, which extracts columns of genes from supplementary tables. Genes are given as human symbols even where the study used another organism, and not in the table's order.

Column: DataSheet1.pdf-0-Unnamed_1
Genes (6): C3, CYP19A1, GCLM, LAMP1, MAP1LC3B, TBP
